Paper: PMC7893784
Gene lists read by software from the paper's tables and supplementary files (Rummagene). Names were converted to human gene symbols, whatever the organism studied; row order is not kept.

Column: mmr-23-04-11912.nxml--Target_gene
Caption: Ex Taq II kit (Takara Bio, Inc.) with specific oligonucleotide primers, as listed in **Table I**  Sequences of primers used for reverse transcription-quantitative PCRBaxBcl-2CTSKTRAPITGB3RANKOSCARTREM-2NFATc1c-FosIκBαp65β-actin
Genes (7): CTSK, TNFRSF11A, TREM2, ITGB3, TRAP, OSCAR, BCL2
